Paper: PMC2666642
Gene lists read by software from the paper's tables and supplementary files (Rummagene). Names were converted to human gene symbols, whatever the organism studied; row order is not kept.

Column: 1479-5876-7-17.nxml--Name_alt_name
Caption: S100 proteins have wildly varying expression patterns (Table **3**)  S100 Proteins in Cancer and Normal TissuesS100A1S100A2S100A3S100A4S100A5S100A6S100A7/A7AS100A8/A9S100A9S100A10S100A11S100A12S100A13S100A14S100A15(name withdrawn, see S100A7)S100A16S100BS100GS100PS100Z
Genes (8): HMGN3 HMGN2 HMGN4 HMGA2 HMGB3 HMGB1 HMGN1 HMGB2

Column: 1479-5876-7-17.nxml--Name
Genes (17): S100A11 S100A16 S100A14 S100A5 S100A9 S100A6 S100G S100A10 S100P S100A4 S100Z S100A2 S100A3 S100A13 S100A12 S100A1 S100B
